Paper: PMC12890473
Gene lists read by software from the paper's tables and supplementary files (Rummagene). Names were converted to human gene symbols, whatever the organism studied; row order is not kept.

Column: jciinsight-11-196619-s075.xlsx-Public_Repertoire-gene
Genes (308): NUP210L FEZF2 KDM2A CYP2S1 PTPRB PTPRN ZHX1 PITPNM1 TSEN54 OR4F21 OXER1 CDAN1 TSLIG3A OR6K6 KRTAP19-3 PDE5A EPHB2 IQGAP3 ZW10 NEK4 CABP2 MAN1A2 DDX3Y PIWIL3 ACVR1 KIAA1549 KDM1A C5orf63 HCN1 MUC7 TRRAP GOLGB1 LRFN2 OPN1SW FOXD4 PVR ASB6 JMJD1C AADACL4 BMPR2 ARID1B CCDC178 SRPX CSMD3 PSMD12 COL6A3 GPR101 CATIP MADCAM1 INSIG1 CEL FXYD6 LANCL3 MUC2 COL2A1 NGEF SLX4 TRPM1 PTPN3 AFF4 MRTFB MYO15A EP400 NRDC TPMT SMU1 AMACR DNAJC15 POGZ ACAD11 OVCH1 KCNV2 UBA6 RASA3 HCFC1 PSMB7 DYNC1I2 ANKEF1 RTN2 PALM2AKAP2 CD1E EPB41 FGD4 C1orf198 ZSCAN20 TMF1 GUSB PDP1 MAD2L2 UGT1A7 DSTN ZRANB1 ATF1 TAF1B DAP3 BNC2 STK31 OR2W1 GOLPH3L FGR NPHP1 CNDP1 KMT2E GGH SMC4 EFNA4 NPR2 RNF213 HPSE CCT6B AADAC EIF2AK4 ADGRF5 LAMA2 CRMP1 TEK MYDGF RPS8 NXPH1 NADSYN1 CACNA1H CCR3 MED8 KMT2A ERCC2 PRPF40A EPHA1 MRPL51 TRIM42 NPR1 NF1 PITX1 SUGP1 RUFY3 KLHL5 NXT2 SLC25A51 ATP6V1B2 NLRP7 DMXL1 PALLD TMEM214 ZNF133 INSIG2 RPGR MED24 ALG3 NOBOX C4A TRIM63 MAGI3 ACOT4 TNFAIP2 AKAP6 UTP14A GTF2IRD2B GLRA3 FRMD4A ARHGAP35 CEACAM5 GIPC2 NUTM2G PSG1 TLR5 GRIN2A TRIM58 COMMD5 DEFB110 SFXN1 NIBAN1 CXCR2 CARD19 CDK13 ARHGAP11A ENPP2 CHERP YEATS2 FBN1 THOC2 MYO7B SUCO PRDM15 HSP90AB1 MTCL3 PAPOLG B4GALNT4 SPIN4 MS4A5 MRPL34 CDT1 GPR6 FAT3 AP3B1 TCHH FAM185A POLH RO60 ADRA1B ZNF782 USP38 CACNA1C ALS2 ZHX3 SNRPB CEP290 SF3A1 DYNC2LI1 SH3TC1 PKD1L2 DTD1 FAT4 ZNF773 MEX3C UNC13C SCRT1 RORB MCM6 METTL21C RCVRN AGPAT2 PIK3CB SLC38A2 OXCT2 ENTPD2 ZNF804A ABCC3 CHD1L SFSWAP ZBTB24 PPP1R12B TACR1 KAT7 USP1 ZGPAT FAM194C LRTM3 FUT8 ZC3H10 ORC1 SLITRK5 SLC24A1 ADAM20 CCKBR SVEP1 NOL12 GCLC RNF32 NFIC RBM10 GPN1 HIKESHI ALMS1 SI BTAF1 LRRC8D L3MBTL4 ZNF485 IZUMO4 CD109 ASL TRPM7 HHIPL2 TMPRSS7 WDSUB1 ZNF114 RAG1 ADCY10 AP1G2 ANKMY1 RBBP6 WDR7 NIPBL GLS2 LIG3 TSPYL1 PLCXD2 KIAA1549L SEC22C LONRF1 PRKG1 RFX1 PTGR1 OR4K15 LVRN AOX1 MUC15 EHD3 KLF7 UNC79 TG ALS2CL NRIP1 LCN2 NTN3 TMEM183A KRT77 CWC22 PPIL6 ACTRT2 MAD2L1 ING4 DENND1A DOCK5 SLC25A27 ESCO1 METTL23 WWC2 MUC3A

Column: jciinsight-11-196619-s075.xlsx-DESeq2_Significant-gene
Genes (75): TRIM27 MYH4 ING4 UBA6 KLF7 PALM2AKAP2 MYH1 EPB41 TRPM1 VPS13D SYNPO2L COL1A1 SFSWAP PPP1R12B VWA3B DBNL COL2A1 FAM161B HSPG2 SPEN ZHX3 SPATA18 TTC39B TMEM94 ALMS1 GARRE1 PDZD2 CABP2 SRGAP3 ALDH16A1 ZHX1 TBP L3MBTL2 PCNT PTPRN MUCL3 SCRT1 CNTNAP3 SLC24A1 SLX4 MAGI3 NRIP1 IFFO1 WASHC2A C1orf198 TNNI1 INSIG1 EMCN OBSL1 NOL12 TCHH MACF1 UNC13C EPHA1 FEZF2 SNRPB TMEM132E COL28A1 FRMD4A PRPF40A ARHGAP11A GPRASP1 STK31 VWC2 GATA5 PKP1 WDSUB1 KDM3B YEATS2 DENND1A CACNA1D OR6K6 SPTA1 P3H4 RUSC1

Column: jciinsight-11-196619-s075.xlsx-sPLD-DA_features-feature; jciinsight-11-196619-s076.xlsx-Figure2_B-feature
Genes (296): CD72 ZNF597 WDR48 PDZRN4 CDS1 HEXIM2 ITGB8 L3MBTL4 PCBP2 NRDC ARHGAP27 TMEM131 C6orf47 ALAD PIF1 HOGA1 UTP15 IFNA13 BIN3 CELF1 EXOC3L2 ADAM8 PCSK1 PPP1R12B PNN SFSWAP GYS1 SRY BGN PDP2 PRRG1 CLEC7A ARAP3 DCX TOMM22 SPRED1 SSTR3 APOD SLC38A7 VDR FHL1 SAXO4 RASL10A HSPD1 IFT80 IRX4 PPP2CA CARD16 OR14I1 GP1BA TXNRD3 SENP8 METRNL TMEM68 OR10A4 SLC38A9 ALOX12 LINGO4 ZFP57 LMOD1 RBPJ ZFP42 MGST3 PGGT1B BRS3 PPP1R1B BEND3 FRMD4B AJAP1 GRHL2 TRPM1 ABHD18 UBXN1 TOP1 ANXA9 ALMS1 TPTE VPS26C SOST OR52B4 FREY1 RICTOR SPTA1 RPL35A PAFAH2 ZFYVE26 SEMA4C ZNF667 NUTM1 RASSF7 CMPK2 SKAP2 MAGI3 MPZL2 DEFB124 SLCO1C1 QSOX1 TECTB GPD2 WNT6 NR3C1 CCDC32 TRAF2 AURKAIP1 LAIR2 OR14J1 TM9SF1 NEK8 FFAR3 QTGAL EFNA5 RYK MYO5C LRRC41 MSI1 KRTAP22-2 OR4S1 EPS8L3 RALGPS1 HYKK ZNF780A FEZF2 MCOLN1 GARRE1 GRK1 ITPKC PPP1R3B OR6K6 CABP2 ZNF736 OR52E2 PCNA WNT9B RAB8B TEKTIP1 AMELY KCNK2 SMC1B GPAT3 NEK6 SLC16A2 PRLR NKAPD1 MTA2 ERAP2 GRIPAP1 TBC1D10C SZRD1 PABPC1L OBSL1 EREG FGFR2 CHAD GOLGA8O KITLG OBSCN IDS TMEM158 TMEM182 SLC18A3 PTPMT1 GDF1 SLC25A14 KBTBD8 BAK1 IRF2BP1 TRPC6 COL14A1 OXCT2 FNDC7 MACROH2A2 C6orf141 C1orf198 OR8J1 METTL2A OTOGL CEACAM20 HMX1 INPP5K POM121L2 TMEM39B TIMM21 ZNF286A DDC GALR1 CBY3 HHATL SCP2D1 MTNR1A ADM5 FAM120A FRAS1 DHX15 LANCL2 DEPDC7 JCAD UAP1 ZNF888 KRTAP4-6 PRAMEF18 COL1A1 STPG3 PLD2 MYSM1 ACTL6B TRIM23 GOT2 SLC5A8 ZNF391 AMY2B CNIH2 SLC6A1 PISD PLEKHM3 NLRP6 TTLL6 PUM3 TBC1D3F SCARB2 PIAS2 ZNF442 OAS1 ZBED4 DENND1A TIMM8B SNRPB CSE1L MIA3 DBF4 AP5S1 OGFOD3 LAP3 OR5T2 SSX5 ADORA1 AJM1 ARSA STMN4 ARRB1 RGS22 SLC7A4 EEF1AKMT1 ANKLE1 CYB5R2 NADK EPHA1 SLC6A12 SRGN RAMAC EMC9 RPL29 USP40 SLC4A4 MBD3L2 SELENOK ZNF583 PDS5B PLAAT3 REC114 DTNA RIOK3 HOPX PPP1R13B JAK1 WFDC10A PRKCE IQCC CRADD WNT4 SAMD9L TTC9 ZNF624 ITFG1 PPP1CC DYNC1H1 UNC13C FAIM2 LPIN2 VWC2 EMCN ING4 NEFL DDAH2 SLC24A5 CXCL1 HTRA3 TCAIM MDFI HCRT TRAF6 STK32B SLC35A5 SGO1 TAF5L PMS1 COL2A1

Column: jciinsight-11-196619-s076.xlsx-Figure3_B-RNA
Genes (71): TTC39B SLC24A1 EPB41 MACF1 TNNI1 TMEM94 MYH1 DENND1A TRIM27 YEATS2 VWC2 FRMD4A GATA5 C1orf198 PTPRN MYH4 VPS13D TCHH ALDH16A1 NOL12 ZHX3 CNTNAP3 ING4 COL1A1 GPRASP1 RUSC1 OBSL1 FAM161B NRIP1 SYNPO2L L3MBTL2 VWA3B SRGAP3 PPP1R12B EPHA1 SPTA1 HSPG2 TBP CACNA1D UBA6 PRPF40A KLF7 KDM3B ALMS1 DBNL COL2A1 TRPM1 CABP2 IFFO1 ZHX1 SFSWAP SLX4 FEZF2 SNRPB UNC13C SPATA18 WDSUB1 INSIG1 PCNT COL28A1 ARHGAP11A STK31 PKP1 SPEN SCRT1 TMEM132E EMCN OR6K6 PDZD2 MAGI3 P3H4

Column: jciinsight-11-196619-s076.xlsx-Figure3_B-Protein
Genes (54): PCNT SYNPO2L ING4 VPS13D UBA6 SNRPB MYH4 TBP EPB41 RUSC1 MYH1 FAM161B VWA3B MACF1 TMEM94 TCHH GPRASP1 OBSL1 COL2A1 NOL12 ARHGAP11A IFFO1 SFSWAP CNTNAP3 VWC2 HSPG2 PPP1R12B TNNI1 PTPRN TRIM27 SPTA1 PKP1 DBNL TMEM132E KLF7 EPHA1 SPATA18 PRPF40A NRIP1 PDZD2 CACNA1D FRMD4A SRGAP3 KDM3B COL1A1 STK31 C1orf198 ALMS1 SLX4 SLC24A1 ALDH16A1 SPEN TRPM1 EMCN

Column: jciinsight-11-196619-s076.xlsx-Figure3_C-Subcellular; jciinsight-11-196619-s076.xlsx-Figure3_C-Secreted
Genes (57): VPS13D DENND1A SRGAP3 MYH4 CACNA1D C1orf198 FEZF2 COL28A1 INSIG1 PKP1 MAGI3 L3MBTL2 PDZD2 SFSWAP TMEM132E COL1A1 DBNL SNRPB FAM161B MYH1 UBA6 ZHX3 MACF1 EPB41 NRIP1 VWA3B SLX4 RUSC1 KDM3B PRPF40A TRIM27 PTPRN ARHGAP11A P3H4 TBP TNNI1 COL2A1 WDSUB1 ALMS1 SPEN ING4 TMEM94 TRPM1 KLF7 GPRASP1 PCNT FRMD4A OBSL1 PPP1R12B YEATS2 SCRT1 GATA5 ZHX1 SPATA18 NOL12 UNC13C TTC39B

Column: jciinsight-11-196619-s076.xlsx-Suppl_Figure1-protein
Genes (12): WNT6 QSOX1 UNC13C SFSWAP COL2A1 BGN WNT4 PPP1R12B TECTB VWC2 COL1A1 COL14A1
